Paper: PMC10148642 (part 2 of 2)
Source: Rummagene, which extracts columns of genes from supplementary tables. Genes are given as human symbols even where the study used another organism, and not in the table's order.

Column: peerj-11-15299-s003.xls-Table_S2c-Table_S2c_Concatenated_immune_genes_of_InnateDB_and_ImmPort
Genes (1601): CTNNAL1, SEMA6D, PRKX, RNF135, F2R, CREB1, DEFB4B, UCHL1, VTN, HAVCR2, APOBEC3F, PIK3CB, TNFRSF14, GALR2, NRG4, PRLR, SIGLEC7, CXCL8, ZAP70, KLRC3, MC1R, NKIRAS2, PTGER2, IFNL3, TGFB2, CCR10, PIK3R5, NPPC, MST1R, UBR1, SIGLEC9, CSRP1, SLC10A2, PPARD, CTSH, CER1, EGLN2, NLRP10, NCR3, PTAFR, IL6ST, NUP214, TLR6, TRIM25, PSPN, ULBP1, PTH2, NRG2, CTSK, NDRG1, OSGIN1, TRADD, GLI1, DEFB132, NTS, ULK1, EED, INS, HLA-B, PDIA3, BTN3A3, DEFA6, CD1B, CAPRIN1, JMJD6, CCL21, FCER1G, GCG, CD247, DEFB106A, PIAS2, SEMA4F, PDGFRL, GH2, POLR2F, EBI3, CD320, CYSLTR1, GPR17, CSF3, SYTL1, CX3CR1, JUND, BIRC5, IL11, NTF3, TRIM62, BMP4, DEFB130B, HLA-G, NPR1, TLR4, IGF1R, FLT3, LTA, GFAP, LTBP4, ASCC3, ANGPTL5, NRTN, HTR3D, SLAMF6, IFNA21, DEFA1, CCL15, PLXNA1, TFRC, CD3G, GNRH2, FGFR4, WFDC12, NCKAP1L, CDNF, ING4, CCL18, ULBP2, DEFB107A, PCSK2, DEFB114, IL23R, SORT1, FLT1, CCL13, CLCF1, JUN, NOX5, ETS1, BTN3A1, WNT2B, TMSB15A, COX5B, PRKN, SEMA6B, BPIFA1, ATF2, NFYB, PYY, FGF17, DEFB105A, LIF, PSME1, AEN, IL13RA1, ESRRA, CDK9, NLRP14, NLRP8, IL4R, AKT2, SEPTIN7, PRKCG, ENDOU, TNFRSF6B, CBLC, ELN, HMGB3, DEFB116, USP7, ACVR2B, HSPA4, TCF7L2, ACKR1, RFXAP, CMTM8, TRIM9, AGRP, IL27RA, TIE1, TRPC4AP, ACVR2A, ESRRG, TAC1, ROBO3, GAST, IL5RA, TRIM67, BPIFB4, IFNA2, GDNF, PPY, NRG1, MC2R, SLC15A4, BMP10, CCL4L1, GPI, MAVS, CD209, NR0B1, SLAMF1, LHCGR, USP17L2, INHBE, PDGFRA, ITGAL, DEFB104A, TRIM36, ROBO2, DEFA1B, HDGF, IFIH1, FYN, CCR9, DEFB119, PLCG1, IL15RA, SOCS2, TRIM27, PRLH, PTN, CD8B, LGALS1, LEFTY1, C5AR2, RIPK1, JAG2, NR5A2, TRIM24, NFATC2, REST, RSAD2, SHC2, ELANE, BMP1, GDF6, IL36RN, CR2, IFNA1, TRIM61, SEMA4C, EPPIN, IL11RA, MKNK1, GDF5, MR1, NR2E1, C5AR1, ARG1, SAA1, PSMA7, PMCH, AQP9, FGF2, CMTM3, FGA, FLT3LG, ERAP1, KITLG, BPIFB3, MYH9, C9, MLST8, RELA, GDF7, LILRA4, DEFA5, CGB2, FSHB, IL12A, CARD11, CLEC11A, AZI2, OXT, DLL4, TEK, SSTR5, CRHR1, MSTN, PDGFC, TK2, CLEC4C, CTLA4, TRHR, CARD6, TRIM56, AMELX, CRABP2, TNFRSF25, CCL27, MASP2, RNF31, CD244, OTUD5, MAP3K1, FCGR1A, CARD18, OTUB1, SH2D1B, IL6, TRPV2, BECN1, ELOC, SIGLEC10, NEDD4, PRKDC, IKBKG, FGF4, FGF6, LYZ, PELI3, LGALS2, EDN2, AMH, DEFB130A, RPS6KA4, TAFA1, TXK, ACVRL1, CD1A, SLC22A17, NLRP13, NENF, SEMA4G, CHGB, OAS3, TRAFD1, CCL22, SCARF1, CCR7, JAG1, TRH, FGF21, GHR, RXFP3, FGF9, ANGPTL6, OXTR, HLA-DMA, EPO, WNT5A, HLA-C, ADRB1, S100A7, CD37, DUOX1, PF4, PSTPIP1, TRIM15, CASP6, SCT, BCL2A1, IFIT5, HBEGF, PROC, IFITM3, OGFR, TNFRSF10A, ECPAS, HERC5, IFNAR2, ANGPTL1, SLAMF7, CARD16, KIR2DL4, CACYBP, CD79A, TP73, RCOR1, IL16, CD4, RXRB, LCN9, SEMG1, CD3E, TAB3, HLA-DPA1, RACK1, VIP, RBCK1, LPA, AICDA, PTGFR, DYNC2I2, FGFRL1, ANGPT4, MCHR2, RETNLB, EGF, DEFB108B, CSF2RA, KIR2DS3, CMKLR1, VPS45, PAK3, IL22, HLA-DRB1, LGR6, INSL4, HCK, SLC29A3, HMGB2, IFNLR1, FLI1, TMSB4X, MID1, APOBEC3A, CGA, RAET1G, IL26, C1S, FBXW5, UCN3, PF4V1, F2RL2, ADIPOR2, BPIFB2, STAB2, GLP1R, LY9, KIR3DL2, WNT9B, IL10RB, GCGR, RLN2, ACVR1B, NR3C2, IFNA6, DNM1L, TNFSF14, CRH, S100A5, DEFB124, PLXNB3, SERPIND1, ADM, POMC, IL20, BMPR1B, S100G, CD27, HSPA8, WDR62, SLIT2, PDGFA, PRKCB, RPS6KA5, ESR1, GIP, ACTA1, CMTM1, BPIFC, PLXNA2, VASP, CYLD, PLXNA3, CXCL12, CCL26, CALCOCO2, NPPA, PDIA2, PTGER3, SEMA3G, SECTM1, ULBP3, TRIM23, GNAI3, CD40LG, IRF4, KLRC1, NFYC, IL2RG, IL37, TRIM13, FGF1, AGT, BMP3, PTX3, NR2F6, CD22, BPIFB1, MS4A8, CFB, TRAF1, YWHAE, CCL3L3, RNASE7, TNFRSF1B, MRGPRX2, PPP3R2, DEFB123, TAPBPL, CRKL, NR1D2, NUP153, GDF10, JAK1, FABP6, SOS2, ERAP2, CD1D, PSMD14, KL, MIA, BTN3A2, MDK, FPR2, CTSL, UCN2, IFNL1, ARAF, NLRP5, NRP1, LEPR, RAET1E, NR6A1, FAM3B, BST2, AGTR1, CCK, DEFA4, CEBPB, CRIPTO, SDC1, VCAM1, MUC5AC, UBE2N, OBP2B, TRIM22, C8A, PPARG, GPHB5, CTF1, ADA2, DEFB104B, DCD, MMP7, PSMD6, MAP2K7, PAK5, DEFB131B, IFNL2, VENTX, CCL8, EIF2AK2, NFKBIA, TPSB2, SIGIRR, UCN, BPIFA2, FGF20, NLRP9, IFIT3, PLXNB1, C4B, DEFB126, DAB2IP, CCL1, HLA-F, MIF, IL36G, TNFRSF12A, QRFP, FXR1, OSTN, FAM3D, SAMHD1, FPR1, ELAVL1, GNAI1, DEFB103A, IAPP, RAF1, SLX4, THPO, TYMP, IFNA7, SEMA5B, MFF, TRIM49, C8G, KIR2DL2, PRF1, SMARCA2, FABP9, RORC, CMTM2, DEFB110, TNFRSF4, PQBP1, C5, MALT1, PGLYRP1, CASP10, SSTR2, TMSB10, TXLNA, CGB3, CD300E, NR4A1, DEFB129, KLKB1, IL17RC, PTGDS, TRAT1, PSMD13, CSF3R, EPGN, S100A11, GLP2R, ECD, SMAD6, PLA2G2A, CMA1, DEFB118, CGB7, NR1I2, FGFR3, CTSD, CSK, GKN1, MAP3K7, MUL1, BMP2, KDM1A, AZU1, SIVA1, HMGB1, STAP2, IRF6, GNB2, TRIM55, OAS1, TRIM38, ERBIN, HTN3, HLA-A, RNASE2, IFNA5, HGF, TRIM42, STAT3, MAP2K6, LGR5, CCL4, PSMC2, TRIM5, INSR, GHSR, RBP2, PARD3, SEMA3F, SCG2, LTBP1, VAV1, EDNRA, PTK2, CGB8, PGRMC2, SEMA5A, SEMA6A, CTSS, CRLF3, TSHB, AVPR1A, S100B, IL10, PSMC6, HCST, ARTN, G3BP1, PDCD1LG2, PRKCQ, IFNGR2, CSH1, SEMA4B, BTC, RFXANK, SSTR1, TNFRSF10D, SNAP23, TAFA3, IL13RA2, ZMYND11, SRC, TNC, HLA-E, CCL3, CCL20, KIR2DL5A, ANO6, TCF4, VIPR2, AR, YJEFN3, MCHR1, VAV2, VEGFD, ELMOD2, TMSB15B, ITK, FGF16, CEBPD, LCN10, CRLF1, ATG16L1, PRKACA, SEMA6C, ITGB1, CNTFR, LGALS9, ADCYAP1R1, SYK, GPHA2, SELE, PSMD11, CRIPTO3, NEO1, RBP1, IFITM2, OTUD7B, KLRC2, S100A7A, ANGPTL2, HSP90AB1, SCGB3A1, UBE2V2, FABP4, KIR2DL1, TNFRSF17, NRP2, SHC4, NRG3, DEFA3, ABCG1, XCL1, VAV3, CXCR1, BPIFA3, SYP, C1R, SKIC2, WNT3A, HNF4A, PSMD4, NMBR, CXCR2, RFX5, GPSM1, IL24, IL12RB2, PTPN2, IL17RB, CRABP1, AVPR2, PDGFRB, TRIM66, BMP5, DEFB125, AVPR1B, LMBR1, IL31, LANCL1, MAP3K12, SDC3, NPY, LILRA2, TLR3, HTN1, OPTN, CSF1, CSH2, TPT1, RAET1L, CXCL3, SOCS5, CD180, ITGAV, S100A1, GALR3, IL1RN, MPO, GZMB, ADIPOR1, UCP2, REG1A, DMBT1, CNTF, NFATC1, NR4A2, SELENOK, NCK1, EDN3, PAEP, FURIN, DDX3X, STAT5A, ARF6, PPARGC1A, MAP2K1, TET2, ITGA3, F11, PGF, ANXA6, GSTP1, SLIT1, CASP12, COPS8, LRP1, PLK1, ADCY8, TGFBR2, PTHLH, LECT2, CYBA, IFNA8, CISH, DEFB128, PPP3CB, GRP, GIPR, FABP12, INSIG1, HSPA1A, SLC40A1, HFE, RASGEF1B, CHIT1, TNFRSF19, FABP3, GAL, GNRH1, DEFB103B, AHNAK, TRIM60, NUMBL, ANGPTL7, RABEP2, NR2E3, BMP8A, ANKRD17, IFIT1, CDH1, PDK1, ILK, PIK3R1, TGFA, S100A12, GRB2, OBP2A, TRIM37, BMP6, SCAMP5, TGFBR3, DHX33, CD1C, SEMA3E, AZGP1, KNG1, CTSG, IL10RA, SHC1, SMARCA4, IRAK2, CCRL2, APOM, PLAAT4, LALBA, FGF18, IRF3, PSMD1, AMHR2, NFYA, IGF2R, SUGT1, HTR3E, CCL25, TP63, TNFRSF8, LTB, CIITA, IRAK1BP1, CASP4, PKN1, STC2, C6, NR1D1, CCL24, TRIM26, DKK1, MC3R, DES, PCSK1, CCN2, HTR1A, TMPRSS6, FGF13, DR1, INHBC, BCL10, GRAP2, VIPR1, PI3, GMFB, PSMD2, NPPB, CRHR2, LTBP3, VEGFA, PSMC4, PSMD7, MUC4, LTBP2, HLA-DRB3, CGB1, KLRD1, NR0B2, CASP1, LEAP2, NODAL, C4BPA, COLEC10, OLR1, CKLF, IL21R, IL2RA, DDX17, LEP, BMP7, LEFTY2, SEMA7A, SEMG2, GALP, TAB2, NR2C2, PTCH1, TKFC, CLEC4M, CAMK2A, PMP2, OTUB2, NLRP11, BPIFB6, TNFSF15, TREM1, CHP2, IFI16, TNIP3, HIF1A, IFITM1, BPI, SBDS, APOD, IKBKE, FGR, TRIM71, RUNX3, FGF12, HOXA9, VDR, CD70, LTF, CD28, HLA-DPB1, FGF3, INSL3, PSMC3, HLA-DRB4, CASP3, KLRC4, SH2D1A, PRKCA, SLC22A3, TRIM45, ADRM1, ADAM10, SNX27, FCN2, RLN1, TPM2, HSP90AA1, GREM1, NR1I3, LCN6, TNFRSF18, BGN, ARRB1, DEFB121, FGF11, PDGFB, PRDX1, FGFR1, GPR32, LOC102723407, AMBN, GHRHR, ANXA4, KLRK1, S100A2, FGF5, BCAR1, HNRNPL, BRAF, PSMD8, TLR10, RAB11A, CEACAM1, NOXA1, ORM1, NPFF, SPAG11B, CCL3L1, PROK2, TNFSF12, CCN3, RCAN1, RNF125, CD274, TRIM65, IGK, TRIM7, HLA-DQB1, KIR3DL1, ROBO1, SEMA4A, CMTM7, ILF3, ANGPTL4, HSPA2, IFNA14, PTH, MAP1LC3C, NDP, OSMR, KCNH2, AGTR2, KRAS, IL17RA, CCL14, IGH, SLURP1, NR5A1, SIGLEC15, A2M, TIFA, BDNF, TAB1, THRB, LRSAM1, PLXNB2, CD14, IFNG, PDGFD, S100A16, HLA-DMB, SIAH2, HJV, AAMP, MOV10, HSPA6, TAPBP, MX2, MTNR1B, ISG20L2, DEFB106B, TNFRSF21, IFNK, NLRP2, EGR1, HLA-DOA, XDH, TAFA4, CCL11, TNFAIP3, UBXN1, NR2F2, MX1, CEACAM8, PROCR, ISG20, INHBA, CXCL6, ELF4, NOS1, UMODL1, CCN1, CALCA, MFN1, PIAS3, MSR1, CGB5, FCGRT, OPRD1, OPRM1, PGR, SLAMF8, TLR5, PSME2, IFI30, GDF2, PNOC, CYSLTR2, S100A14, MAPK8, VIM, IKBKB, HACE1, FCGR3A, ACKR2, SAA2, PRKCE, MAPK9, NPR3, MICB, LCN1, TNFRSF11A, ESM1, TNF, PSMD10, SOCS6, MLN, CLEC6A, PSMD5, PLXNC1, CSPG5, IL22RA2, NXN, PTH1R, PSME3, PTGER4, NOX4, FCN3, CBLB, XRCC5, CCNA2, TGFBR1, SERPING1, TNK1, XRCC6, GOPC, ANGPTL3, FSHR, TFR2, ZYX, HDAC2, MAPT, CCR4, FABP5, SPI1, TAFA2, FGF14, PAK6, ELOB, NTF4, PPARA, AIP, SMAD3, CCL19, PLAU, NUDT6, SCN5A, DEFB113, IL36A, IL18RAP, C3, MAP3K14, IL3RA, CDK4, AKT3, PIK3R2, THRA, CXCL14, FGF19, NLRP1, PTGER1, IL36B, RANBP9, IFNW1, S100A3, RARG, KAT2B, CCR1, TRIM63, NCR2, HTR3C, LAT, CD53, ITGB3, IFNA16, GPER1, BMPR1A, TNFSF8, NR1H2, RNF41, DHX9, SLPI, PTMA, PPBP, F2RL1, CTSE, HLA-DRB5, TRAF6, SP1, PI15, MAP2K4, IRF9, CACTIN, MET, RUBCN, HLA-DRA, HRAS, RXFP2, IRAK1, S100P, PRLHR, CCR8, APOBEC3C, GDF3, ESR2, GNLY, PIK3R3, MC4R, TINAGL1, PSMC1, CTCF, CRLF2, IL17B, HMGN2, IL31RA, TNFRSF10C, STAT5B, HDGFL3, CELA1, ZBTB16, RARB, BRD8, MANF, P2RX7, EREG, PAK2, ALB, HLA-DOB, IL22RA1, IFNA17, RUSC1, CNPY3, PPP3CA, NFKBIB, CCR5, TNFRSF11B, GAB1, TMSB4Y, RNASEL, LCN15, RORB, NGF, PTGDR2, SFTPA2, DEFB135, MTA1, KIR2DL3, IFNA13, PRKRA, PTGDR, PENK, ATG9A, BMX, RXFP1, PRDX2, SEMA3D, GMFG, XCL2, HLA-DQA2, IL12RB1, TP53, ACKR4, MEFV, APOBEC3G, STING1, TAP2, KIR3DL3, TGFB3, SIGLEC6, SCTR, PAK4, SKP2, LTB4R2, GNRHR, CSHL1, SPP1, GUCA2A, MAP3K3, C2, DEFB4A, WFIKKN1, ICOS, TRIM50, MAP2K3, TOMM70, IL34, RPS19, APOBEC3B, CLTC, LMBR1L, TNFRSF13B, PTK2B, GDF11, KIR2DS1, CX3CL1, BMP15, TOR2A, TRAIP, S100A13, DEFB105B, PTGS2, PRMT1, FAM3C, TG, SEM1, ADM2, PDF, BTK, MICA, CALCRL, RBP4, FCN1, CCL23, SH3BP2, BPHL, IFRD1, PIK3CA, PSMD3, PGC, FZD1, CNOT8, TXNIP, DEFB112, ICAM2, TRIM32, B2M, HTR3A, SIAH1, IL2, EDNRB, DEFB107B, SOS1, ACKR3, GDF1, CCL7, GHRH, S100A6, LCN8, PROK1, INHA, RBP7, ELP2, CCL16, CAT, IFNA4, NLRP4, CCL28, APLNR, RXRG, TRIM14, LTB4R, OGN, IL6R, BLNK, SEMA4D, RIPK2, C8B, CXCL11, RIGI, PELI2, FFAR2, LIMS1, APOBEC3H, SHC3, TSHR, ECSIT, C4BPB, SPHK1, TUBB3, COLEC12, DEFB115, ANOS1, LIFR, CD3D, NKIRAS1, HNF4G, NR2C1, CANX, MTNR1A, FGFR2, PPP3CC, EPOR, CD19, IL1RAPL1, RARA, CXCL17, VGF, FCGR2B, PLXND1, CMTM4, IL18R1, TEC, DEFB134, HIF1AN, SST, CLDN4, NAIP, PAK1, BDKRB2, CAMP, APLN, ZC3HAV1L, MLNR, CD79B, IL23A, FGF22, SREBF1, TNFRSF10B, IL1B, MASP1, SMAD7, BMP8B, GJA1, UBE2W, SERPINA3, PTH2R, TNFSF13, SLAMF9, RLN3, TNFSF18, OPRL1, LCK, NFKBIZ, DDIT3, FABP2, RETN, SIGLEC11, FAS, PSMC5, CALCB, PDYN, TBKBP1, INSL5, C7, LCNL1, IRF2, ARRB2, TRIM28, FCGR3B, PRTN3, CST4, TRIM47, CALCR, USP2, CHP1, TLR8, ABCC4, MID2, LGALS8, AMFR, LY86, INHBB, TRIM8, TNFSF13B, FGF8, HSPA5, KLK1, CYTIP, HDAC11, LBP, CD74, CALR, ENG, FGF10, CXCR5, PIAS4, LACRT, LPCAT2, RAC3, ESRRB, IL7R, MMP12, UTS2, UBD, MAP3K4, INSL6, IL32, VEGFB, TRIM6, DEFB127, XCR1, GRK2, HLA-DQA1, GH1, NOX3, CRIM1, KIR2DS4, PIAS1, FGF23, FASLG, CD63, SPON2, TNFSF10, R3HDML, EFTUD2, SIGLEC8, SEMA3B, GDF9, BACH2, IGF2, IFI6, CYBB, SEMA3C, GDF15, SOCS3, C4A, OASL, PTPRC, RHOA, DEFB136, CLEC4E, RASGRP1, NMB, PDE12, NGFR, IFI27, IGL, GRK5, STC1, S1PR2, NCK2, NLRP7, KIR2DS5, CCDC88A, FCGR2A, WFDC2, IL9R, UTS2B, CD72, NCR1, ACAP1, NR2F1, IL38, DDX60L, LHB, ORM2, ACHE, SMAD4, MYDGF, OPRK1, IL17D, CORT, SDC2, CSF2RB, ACTG1, NFKBIE, NCOR2, RNF5, CD1E, BCL3, RAD21, C1QBP, DEFB131A, SMARCE1, HSPA1L, FIGNL2, TAP1, CMTM5, BMPR2, F2RL3, RNASE3, RABEP1, FABP7, MAP2K2, ACVR1C, MAFB, LRRFIP1, CCNT1, INS-IGF2, TAFA5, MPL, GREM2, CCL4L2, IL3, KPNA1, CXCL9, RASGRP3, TRIM21, LCN12, TCHHL1, IFNA10, RBP5, CETP, TRIM58, TPP2, DHCR24, HTR3B, DCK, IRF2BP1, FOS, LOC102724971, CMTM6, GHRL, LGALS4, ARG2, PPIA, S100Z
